Gene lists read by software from the paper's tables and supplementary files (Rummagene). Names were converted to human gene symbols, whatever the organism studied; row order is not kept.

Genes (7): C6orf47, MSH5, BAG6, GPANK1, PRB3, WHR1, CLIC1
Column: 13007_2020_Article_703.nxml--Material
Caption: the lowest weight; the single kernel weight of diploid, haploid, and EmA kernels were 0.**2**  Analysis of single kernel weight and oil content in diploid, haploid, and EmA kernelsDiploidG1G2G3G4G5G6G7G8G9G10G11G12

Paper: PMC7789371
